Source: Rummagene, which extracts columns of genes from supplementary tables. Genes are given as human symbols even where the study used another organism, and not in the table's order.

Genes (19): ACTB, ALAS1, B2M, BLM, GAPDH, GUSB, HMBS, HPRT1, PGK1, PPIA, PUM1, RPL29, RPL4, RPLP0, SDHA, TBP, TFRC, UBC, YWHAZ
Column: Table1.docx-0-Gene_symbol

Genes (7): CLIC3, FOS, LCN2, LTO1, MRNIP, SH3BGRL3, ZBED6
Column: Table2.docx-0-Gene_symbol

Paper: PMC12058726
